Paper: PMC6558586
Source: Rummagene, which extracts columns of genes from supplementary tables. Genes are given as human symbols even where the study used another organism, and not in the table's order.

Column: CAM4-8-3059-s003.docx-0-Gene_symbol
Caption: (TaKaRa, Tokyo, Japan, #RR8202). Primers used for this experiment are listed in Supplementary Table **S10**  Click here for additional data file
Genes (10): CD81 TRIM68 FGFR4 ACSL5 TPP1 MRPL17 CD37 RRM1 DKK1 PSMC5

Column: CAM4-8-3059-s003.docx-1-Gene_symbol
Caption: (TaKaRa, Tokyo, Japan, #RR8202). Primers used for this experiment are listed in Supplementary Table **S10**  Click here for additional data file
Genes (9): H2AB2 TRPC3 RFC3 C7 CGNL1 H2AB1 CHST15 IL15RA KANK1

Column: CAM4-8-3059-s003.docx-2-Gene_symbol
Caption: (TaKaRa, Tokyo, Japan, #RR8202). Primers used for this experiment are listed in Supplementary Table **S10**  Click here for additional data file
Genes (8): HSH2D RUNDC3B DYNLRB2 GAGE12C ABCB1 DPYSL3 PLCL2 CATSPER1

Column: CAM4-8-3059-s003.docx-9-Unnamed_0
Caption: (TaKaRa, Tokyo, Japan, #RR8202). Primers used for this experiment are listed in Supplementary Table **S10**  Click here for additional data file
Genes (9): UBE2D4 GAPDH ABCC2 DCN ABCC4 ABCC3 DET1 ABCC1 NAMPT
